Paper: PMC5982744
Source: Rummagene, which extracts columns of genes from supplementary tables. Genes are given as human symbols even where the study used another organism, and not in the table's order.

Column: oncotarget-09-25166-s002.xlsx-Supplementary_Table_9-Unnamed_1
Caption: breast cancer [16] and the ICGC clear cell renal cell carcinomas (ccRCC) [17] datasets (**Supplementary Tables 1**)
Genes (74): AIRE, ANAPC4, AURKA, BIRC5, BLM, BRCA1, BUB1, CCNB1, CCR3, CDC27, CDC45, CDC5L, CDC6, CDCA8, CDK1, CDK2, CDK3, CDKN1B, CEACAM6, CENPE, CHD1L, CHEK1, COL1A2, COL5A1, COL5A2, CXCR3, DPP8, ECM1, EGFR, EIF6, GLB1, GOPC, H4C1, HDGF, HSPB8, INCENP, KRT32, KRT6A, MAD2L1BP, MCM2, MCM3, MCM6, MCM7, MCMBP, MIS12, MYBPC2, NEK6, OPRK1, ORC1, ORC2, ORC3, ORC5, ORC6, OSM, PCNA, PDE4DIP, PLK1, PPP1CA, RACGAP1, RPA1, S100A9, SEZ6L2, SNW1, STK4, TFDP1, TONSL, TOP3A, TRIM37, WRN, XPO1, XRCC5, XRCC6, ZNF652, ZWINT

Column: oncotarget-09-25166-s002.xlsx-Supplementary_Table_9-Unnamed_39
Caption: breast cancer [16] and the ICGC clear cell renal cell carcinomas (ccRCC) [17] datasets (**Supplementary Tables 1**)
Genes (9): CCL15, CCN1, CXCL12, FOS, FOXO1, NR4A1, PIGR, PPP2R2B, TP63

Column: oncotarget-09-25166-s002.xlsx-Supplementary_Table_9-Unnamed_41
Caption: breast cancer [16] and the ICGC clear cell renal cell carcinomas (ccRCC) [17] datasets (**Supplementary Tables 1**)
Genes (5): CDKN1B, FOXA1, H1-2, PTEN, TP53

Column: oncotarget-09-25166-s002.xlsx-Supplementary_Table_12-Unnamed_1
Caption: breast cancer [16] and the ICGC clear cell renal cell carcinomas (ccRCC) [17] datasets (**Supplementary Tables 1**)
Genes (47): ADAM15, ATF2, CBL, CD247, CD3E, CDK1, COL5A1, COL8A2, CRK, DSCAML1, ENG, FASLG, FBN1, FYN, GRB2, INCENP, ITGB1, KDR, KLK6, LAMC3, LCK, LOX, LYN, MFAP2, MIS12, MRPL58, MYC, NCK1, NLRP1, NRP1, PIK3R1, PLAU, PLCG1, PTPN22, PTPN6, RIPK2, S100A16, SH2D1A, SRC, SYK, TELO2, TP53BP1, TUBB3, TULP3, VEGFA, WAS, ZAP70

Column: oncotarget-09-25166-s002.xlsx-Supplementary_Table_13-Unnamed_5
Caption: breast cancer [16] and the ICGC clear cell renal cell carcinomas (ccRCC) [17] datasets (**Supplementary Tables 1**)
Genes (231): ABI1, ABL1, ABL2, ACAD9, ACADVL, ADAM15, AHNAK, AHSG, AIRE, AKAP6, AP2A1, APOC1, AREG, ARHGEF11, ASAP2, ASB16, ATF2, ATP2A2, ATP5F1C, ATP5MG, ATP5PD, ATP5PO, BCAR1, BICRA, BLNK, BRPF3, CANX, CAST, CBL, CBLB, CD22, CD247, CD3E, CDC42, CDH1, CDH2, CDK1, CHRD, CITED2, CKAP5, COL4A6, COL5A1, COL8A2, CRK, CRKL, CSK, CSMD2, CTSL, CYC1, CYP4F2, DLGAP1, DLGAP2, DLGAP3, DLGAP4, DNAJC13, DOCK1, DOCK3, DPP4, DPYSL4, DSCAML1, DUSP15, EFS, EGFL6, EGFR, ENG, EPOR, ERBB2, ERBB3, ERBB4, EXTL3, F2RL2, FASLG, FBN1, FDXR, FGA, FGFR2, FYN, GAB1, GAB2, GHR, GNS, GRB2, GRB7, GRIN2B, GUCY2C, HRAS, HSPA1A, HSPA9, ID4, IFT54, INCENP, INPPL1, IQGAP1, IRS4, ISG20L2, ITGB1, KCNMA1, KDR, KHDRBS1, KIT, KLK6, KMT2B, KRT1, KRT10, KRT14, KRT16, KRT17, KRT5, KRT6A, KRT9, LAMC3, LAT, LCK, LDHA, LLGL1, LOX, LRFN4, LYN, MAL, MAPK1, MARK4, MED28, MEPE, MFAP2, MIS12, MPG, MRPL40, MRPL46, MRPL58, MTG1, MYOF, NDRG1, NFASC, NKX2-1, NLRP1, NRP1, NTRK1, OR8D2, PALM2AKAP2, PARD3, PARD6B, PARD6G, PAX3, PDIA2, PGRMC1, PHACTR2, PIK3C2B, PIK3R1, PIK3R2, PIK3R5, PLAU, PLCG1, PLCG2, PNMA1, PNMA2, PRICKLE3, PRKCI, PROP1, PTK2, PTK2B, PTPN1, PTPN11, PTPN12, PTPN22, PTPN6, PTPRB, PTPRG, PTPRJ, PTPRK, PTPRO, PXN, QTRT2, RAPGEF1, RAPGEF2, RASA1, RICTOR, RIPK2, RNH1, RPAIN, RPP38, RXRA, S100A11, S100A16, SELENON, SERPIND1, SH2D1A, SH3BGRL3, SH3KBP1, SHANK2, SHANK3, SHC3, SHROOM2, SIRT3, SLA2, SLC24A1, SLC25A13, SNX13, SNX17, SOS1, SOS2, SPEF2, SPTA1, SRC, ST13, STK11, SYK, SYNJ2, TACSTD2, TEC, TEK, TF, TFRC, TGFA, TGFBR2, TGM4, TGOLN2, TIAM1, TNFRSF1B, TNS3, TP53BP1, TUBB3, UQCR10, UQCRC2, VEGFA, VPS13A, WAS, YES1, YWHAH, YWHAZ, ZAP70, ZFYVE26

Column: oncotarget-09-25166-s002.xlsx-Supplementary_Table_13-Unnamed_14
Caption: breast cancer [16] and the ICGC clear cell renal cell carcinomas (ccRCC) [17] datasets (**Supplementary Tables 1**)
Genes (517): A1BG, ABCB11, ABCF1, ABI1, ABL2, ACO1, ACTB, ACTC1, ACTL6A, ACTL6B, ACTN2, ADAMTS10, ADAMTS4, ADAMTSL4, ADGRL1, ADRB1, AGAP1, AGER, AGTPBP1, AHNAK, AIRE, ALB, ALK, ANAPC4, ANKRD1, ANP32E, ANXA7, AP1B1, AP3B1, AP4B1, APBB1, APC, APEX1, APLF, APLP1, APOA1, APOC1, APOE, APP, APPL1, AR, ARHGEF1, ARHGEF40, ARID1B, ARMCX2, ASAP1, ASH2L, ATF1, ATM, ATP5F1B, ATP6AP1, ATXN7, AURKA, AURKB, BAG1, BCL11A, BIRC5, BLM, BLOC1S1, BLOC1S2, BLOC1S3, BLOC1S4, BLOC1S5, BLOC1S6, BRCA1, BRD8, BUB1, C1QTNF9, CABLES1, CACNA1A, CAPG, CAPN3, CBL, CCNA1, CCNA2, CCNB1, CCND1, CCND2, CCND3, CCNE1, CCR3, CD22, CDC45, CDC5L, CDC6, CDC7, CDCA8, CDH2, CDK1, CDK2, CDK3, CDK4, CDK5, CDK6, CDKN1A, CDKN1B, CDKN1C, CDKN2A, CDKN3, CDT1, CEACAM6, CENPB, CENPE, CEP72, CHD1L, CHEK1, CHEK2, CHRM2, CKAP5, CKS1B, CLU, CMYA5, COL1A2, COL4A5, COL5A1, COL5A2, COL8A2, CPNE6, CRCT1, CREB3, CREB3L4, CRELD2, CRK, CRKL, CSAD, CSK, CSTA, CTNNB1, CTSD, CTSL, CUEDC2, CUL1, CXCR3, DCAF6, DDR1, DDX47, DEAF1, DES, DHX30, DIAPH1, DMAP1, DMC1, DNAJB5, DNAJB6, DNMT1, DOCK9, DPP4, DPP8, DSN1, DTNA, DTNBP1, DYSF, E2F4, ECM1, EDF1, EEF1A1, EIF6, ENO1, ENO3, EP300, EP400, EPC1, EPC2, EPHB4, EPOR, ERBB2, ERBB3, ERBB4, ERG, ETV1, EXT2, FAM114A1, FANCD2, FBXL5, FBXO25, FERMT1, FGA, FGB, FGF13, FGFR2, FLAD1, FLNC, FLOT1, FLOT2, FLT1, FNDC3B, FST, FSTL1, GAB1, GAB2, GET3, GINS4, GLB1, GMNN, GOPC, GPD1, GRB10, GRIN2B, GTF2F1, GTF3C2, H4C1, HCFC1, HCFC2, HCK, HDAC1, HDAC2, HDGF, HMGXB3, HOOK2, HOXB7, HP, HSPA1A, HSPA2, HSPA8, HSPB8, HSPBAP1, HTR7, IGF1R, IL11, ILF2, ILF3, INCENP, ING2, ING3, INPPL1, INSR, IRS1, ITGB5, JUN, KDM4A, KIR2DL1, KLHL23, KLHL41, KMT2B, KMT2C, KMT2D, KMT2E, KRT1, KRT10, KRT19, KRT32, KRT6A, KRT6B, KRT9, KRTAP4-12, LAMA1, LAMA4, LAMA5, LAMB1, LAMB2, LAPTM4B, LAT, LCK, LEF1, LIF, LIG1, LIN37, LIN52, LIN54, LIN9, LMCD1, LMNA, LRP12, LRWD1, MACF1, MAD2L1BP, MAP1S, MAPK14, MAPK3, MBD3, MC1R, MC2R, MC3R, MC4R, MC5R, MCC, MCM2, MCM3, MCM4, MCM5, MCM6, MCM7, MCMBP, MDC1, MEGF6, MET, MIS12, MORF4L1, MORF4L2, MPP1, MRE11, MRFAP1, MSH2, MSH6, MTA1, MTA2, MTA3, MYBBP1A, MYBPC2, MYC, MYH3, MYH7, MYOZ1, MYPN, NACC1, NBN, NCAPG, NCOA6, NCOR1, NCOR2, NDE1, NDUFA1, NEB, NEK6, NOS3, NPY, NR1H2, NR2E3, NSF, NSL1, NSUN5, NTRK1, NUCKS1, NUF2, NUP155, OPRK1, OPTN, OR8D2, ORC1, ORC2, ORC3, ORC4, ORC5, ORC6, OSM, PARK7, PCNA, PDE4DIP, PDGFRA, PDGFRB, PDIA3, PDPK1, PDS5A, PDS5B, PFDN1, PHLDA1, PICALM, PIK3R1, PIK3R2, PKMYT1, PLCG1, PLK1, PLSCR1, PLSCR4, PLXNB2, PMF1, PNPLA2, POMP, PPARGC1A, PPP1CA, PPP1CB, PPP1CC, PPP1R10, PPP1R13B, PPP1R13L, PPP2CA, PRKDC, PRPH, PTPN1, PTPN11, PTPN12, PTPN22, PTPN6, PTPN9, PTPRB, PTPRC, PTPRG, PTPRJ, PTPRK, PTPRO, PXN, PYY, QTRT2, RAB11FIP3, RAB27A, RACGAP1, RAD21, RAD50, RAD51, RANBP2, RASA1, RASSF5, RB1, RBBP4, RBBP5, RBBP7, RBL1, RBL2, RIN2, RMI1, RPA1, RPA2, RPA3, RPL17, RPS2, RPSA, RRM2B, RUVBL1, RUVBL2, RYR1, S100A7, S100A9, SCN5A, SDF4, SEC31A, SERPINB4, SERPIND1, SETX, SEZ6L2, SGSM2, SHC1, SIN3A, SIRT1, SKA2, SKP1, SKP2, SLC8A1, SLF2, SMARCA4, SMC1A, SMC2, SMC3, SMC4, SMCHD1, SMCP, SMN1, SMURF2, SNAPIN, SNW1, SOS1, SPC24, SPC25, SPEF2, SPI1, SPTB, SPTBN4, SRC, SRCAP, SRP54, SSRP1, STAG1, STAG2, STK3, STK4, STMN2, SUPT16H, SYK, SYN1, TAF1, TCAP, TEC, TEK, TERF2, TERF2IP, TFDP1, TFDP2, TGFB1, TGM4, THAP7, THRB, TIAM1, TLN1, TMPO, TMSB4X, TNNI2, TNNT1, TONSL, TOP3A, TP53, TP53BP1, TP53BP2, TP73, TPM1, TRAP1, TRAPPC2, TRIM37, TRIM54, TRIM63, TRMT2A, TRRAP, TTC38, TTN, TTR, TULP3, TXNDC11, UBASH3B, UBE2M, USF1, VCAM1, VPS72, WAPL, WAS, WDR5B, WDR73, WRN, XPO1, XRCC5, XRCC6, YEATS4, YY1, ZGPAT, ZMYM6, ZNF233, ZNF431, ZNF652, ZNHIT1, ZWINT

Column: oncotarget-09-25166.nxml--HGNC
Caption: a protein network that included several known cancer driver factors such as MYC, EGFR, PIK**3**  Interconnected aberration hubs that were enriched with up-regulated genes among their interacting partners in ccRCC (FDR < 0.05)CBLCD3EFASLGFYNGRB2ITGB1KDRLCKLYNNRP1PIK3R1SRCTUBB3VEGFAADAM15CD247CRKENGNCK1PLCG1PTPN22PTPN6SH2D1ASYKWAS
Genes (25): ADAM15, CBL, CD247, CD3E, CRK, ENG, FASLG, FYN, GRB2, ITGB1, KDR, LCK, LYN, NCK1, NRP1, PIK3R1, PLCG1, PTPN22, PTPN6, SH2D1A, SRC, SYK, TUBB3, VEGFA, WAS
